Paper: PMC7518891 (part 3 of 3)
Source: Rummagene, which extracts columns of genes from supplementary tables. Genes are given as human symbols even where the study used another organism, and not in the table's order.

Column: elife-58374-supp1.xlsm-Common_in_all_3_datasets_0_585-Unnamed_14; elife-58374-supp3.xlsx-Top_38_FC_1_585-Unnamed_0
Genes (38): ACTN2, ADAMTS7, BMF, CHRM1, DRAXIN, FAM171A2, FGF9, FYN, GPC2, HCN4, KALRN, KCNMB4, LBH, LRRC17, MEIS3, MEX3A, MEX3B, MMP11, NDRG4, NELL2, NREP, OLFM2, PLA2G4F, PLEKHO1, RASSF2, SBK1, SEPTIN3, SLC29A4, SLC6A16, SOAT2, SOX11, TMSB15A, TOX, TUBA1A, TUBB3, TUBB4A, WNT6, YPEL1

Column: elife-58374-supp1.xlsm-Sheet11-Common_in_3D_but_not_in_2D
Genes (313): A2M, A2ML1, AADAT, AARD, ABCA12, ABCC3, ACAT2, ACO1, ACOX2, ACSL5, ADAM11, ADAM15, ADAM23, ADAMTS1, ADAMTS18, ADCY3, AGAP2, AGPAT4, AGR2, AHRR, ALDH1A3, AMIGO1, AMY2B, ANKRD1, ANKRD13B, ANKRD18B, ANXA9, AOC2, APOL3, APOL4, AR, ARHGAP23, ARHGAP4, ARHGEF39, ATF3, BCAS1, BDKRB2, BIRC3, BPI, BRSK2, C1QTNF6, C3, C6orf141, CARMIL3, CCDC112, CCDC18, CD274, CDH24, CDK5R1, CDKN2D, CDKN3, CEACAM5, CEACAM6, CENPE, CFAP263, CHRNB2, CHRNE, CLGN, CLMP, COBLL1, COL1A1, COL4A1, COL5A2, CPVL, CREG1, CRHR1, CRTAM, CSF1, CSTA, CYRIA, DAPK2, DCLK1, DCX, DENND2D, DHCR24, DHRS9, DLL1, DNAAF1, DNAAF3, DNAH7, DNAI1, DOCK8, DPYD, DRC3, DRC9, EBP, EDIL3, EFEMP1, EGF, EGR2, ELAVL2, ENG, ENTPD2, ENTPD8, EPHB1, EPHB6, F8A1, FADS1, FAM114A1, FAM117B, FANK1, FAS, FBLN2, FBRSL1, FCRLA, FDFT1, FGF13, FGF2, FLNA, FLRT2, FXYD5, GCHFR, GCNT3, GDF11, GJA5, GLI2, GLT1D1, GNAT2, GNG7, GPRC5B, GRM4, H2BC18, H2BC21, HBG2, HEXB, HEY1, HFE, HGFAC, HIP1, HMGB3, HNRNPA1L2, HOMER3, HSD17B14, HSH2D, IL13, IL20RB, IL4R, ITGA1, ITGA7, KIAA1549L, KIDINS220, KLF13, KLF7, KLHL31, KRT19, KRT79, KYNU, L3MBTL3, LCE2A, LCN2, LDLR, LGALS9B, LGALS9C, LPAR5, LRFN1, LRG1, LRRC49, LSS, LTK, LXN, LYZ, MAB21L4, MAD2L2, MAP3K5, MB21D2, MILR1, MLKL, MPP2, MSMO1, MTURN, MVK, MYH15, MYRFL, NCALD, NEK10, NEURL3, NID1, NKAIN1, NLGN3, NMB, NR4A2, NWD1, OAS1, OAS3, OLFML2A, PADI1, PADI3, PALD1, PARM1, PC, PCDHA4, PCMTD2, PDE11A, PECAM1, PGM2L1, PI3, PIGR, PLA2R1, PLAAT3, PLAAT4, PLEKHG2, PLEKHO2, PLIN4, PNPLA3, PON3, POU6F1, PRELP, PROM2, PROX1, PRR4, PRRT1, PRSS12, PRSS21, PRSS27, PRSS33, PRTG, PSCA, PTN, RAB44, RARRES1, RASL11A, RASSF5, RHBDL2, RORB, RTN1, S100P, S1PR5, SCAND3, SCD, SCNN1A, SCNN1B, SELL, SERPINA5, SERPINB3, SHANK1, SHC3, SHISA2, SHISAL1, SHROOM1, SKOR1, SLC13A3, SLC16A5, SLC29A4, SLC2A6, SLC35F3, SLC37A2, SLC39A2, SLC6A14, SLCO2A1, SLIT2, SLPI, SMCO4, SNCG, SNED1, SNTB1, SOCS2, SOCS3, SPAG1, SPAG17, SPATA12, SPC24, SPOCK1, SPRY3, SREBF2, SRPX2, STARD4, STOM, STYK1, SYTL2, TBC1D8B, TENM4, TENT5A, TFPI, TGFBR3, THBS2, TIA1, TK1, TLR1, TLR3, TMEM40, TNFSF10, TNFSF14, TNFSF15, TRAF1, TREM1, TRIM14, TRIM31, TRIM36, TRPV2, TSNAXIP1, TSPAN1, UBA7, USP49, VASH2, WDR19, ZFP37, ZG16B, ZNF10, ZNF184, ZNF195, ZNF23, ZNF260, ZNF286A, ZNF322, ZNF333, ZNF385D, ZNF391, ZNF516, ZNF670, ZNF711, ZNF8, ZNF84, ZSCAN23

Column: elife-58374-supp1.xlsm-Sheet12-CD14
Genes (632): ABCC2, ABCD4, ABCG1, ABHD6, ABRACL, ACAA2, ACTN2, ADAM12, ADAM19, ADAMTS13, ADAMTS4, ADAMTS7, ADAMTS9, ADCY5, ADGRG3, ADH5, AGFG2, AKR7A3, ALDH3B1, ALDH7A1, ALDOC, ALS2CL, AMIGO2, ANKRD2, ANKRD53, ANKRD65, ANO8, ANTXR1, ANTXR2, AP1S3, AP4M1, AP4S1, APCDD1, APLN, APOBEC3B, AQP5, AREG, ARHGAP31, ARHGEF19, ARHGEF25, ARHGEF37, ARMH4, ARNT2, ARRDC1, ARSD, ASAP3, ASF1A, ASPHD1, ASS1, ATAT1, ATOH8, ATXN7L2, ATXN7L3B, B3GNT3, B4GALNT4, B4GALT5, BAIAP2L2, BAIAP3, BBC3, BCL2L11, BCL7A, BDH2, BDKRB1, BFSP1, BHLHE40, BLVRB, BMERB1, BMF, BMP1, BOC, BPHL, BRD3, BSPRY, BTG2, BTN3A1, C1R, C1orf198, C20orf96, C21orf58, C2orf81, C6orf52, C8G, CACFD1, CACNB3, CADM4, CALCOCO1, CALML5, CAPN12, CAPN13, CAPN6, CAPN8, CASP6, CBLB, CBX2, CCDC40, CCDC80, CCNG2, CCNJ, CCR2, CD24, CDH2, CDKN1C, CDR2L, CEMIP, CENPV, CEP41, CERK, CHCHD10, CHRM1, CIART, CISD3, CLDN1, CLDND2, CMTM3, CNIH2, CNOT8, COL22A1, COL9A2, COMTD1, CPS1, CRABP2, CRACD, CREB3L4, CRISPLD2, CRLF1, CSF3R, CSKMT, CSRNP1, CSRNP2, CSRP2, CTNNA1, CTPS2, CTTNBP2NL, CTXN1, CXCL1, CXCL14, CYB561D2, CYP1A1, CYP4F3, CYSRT1, CYTH2, DBN1, DDAH2, DDX19B, DECR1, DHRS11, DHRS2, DIPK1A, DLC1, DLG3, DLX1, DNAJC18, DNAJC22, DNASE1L3, DOC2A, DOCK2, DPYSL2, DPYSL3, DRAXIN, DUSP3, DYRK1B, DZANK1, EDARADD, EFNA4, EFNB3, EFR3B, EML1, EML2, EMP1, ENPP2, ENPP3, EPGN, ERBB3, EREG, ESRP2, EVA1C, EVL, F2R, F3, FAIM2, FAM13C, FAM171A1, FAM171A2, FAM227A, FAM3D, FAM78A, FAM89B, FAXC, FBLIM1, FBXO10, FBXO15, FBXO32, FBXO43, FCGRT, FGF9, FGFBP1, FGFR1, FKBP7, FNBP1L, FRMD4A, FRMPD1, FUT3, FXYD6, FYN, FZD2, GAB2, GALK1, GBP2, GCLM, GDF15, GDPD3, GFOD2, GIPR, GJB3, GLIPR2, GLUL, GNG2, GNG4, GPC2, GPC4, GPR137B, GPR161, GPR55, GPRC5A, GPRIN1, GRB10, GSDMA, GSN, GSTA4, GTF2IRD1, H3-3A, HAGHL, HARS2, HBEGF, HCN4, HEPH, HES2, HES6, HES7, HEXD, HILPDA, HLA-DMB, HMCN1, HMGN1, HOXC9, HSD17B8, HSPB1, ID3, IFI35, IGFBP4, IGSF3, IGSF9, IL15RA, IL17B, IL18, IL1B, IL1RN, IL22RA2, IL7R, ING4, INHBB, INSIG1, IP6K2, IRX1, ITGA2B, ITGA9, ITGB1BP1, ITGBL1, IVL, KALRN, KANK4, KCNMB4, KCTD12, KDM1A, KDM4A, KDM5B, KIAA1755, KIF21B, KIF3C, KLHDC7A, KLHL24, KLHL7, KLK10, KRT4, KRT75, KRT80, KRT81, LAT2, LBH, LDB1, LDHD, LETM2, LFNG, LGALS3, LGALS9, LIAT1, LIF, LIPG, LIPH, LMBR1L, LMO2, LMO4, LNX1, LRP3, LRRC17, LRRC20, LRRC27, LRRC61, LTBP1, LYPD3, LYPD6, LYSMD2, MACO1, MACROH2A2, MAFB, MALL, MAP2K6, MAP3K12, MAPK4, MARCHF5, MARCKS, MARCKSL1, MAST1, MATCAP1, MATR3, MC5R, MCF2L, MDK, MEIS3, METRNL, METTL9, MEX3A, MEX3B, MEX3D, MGAT5B, MICAL1, MICB, MIMS2, MMP11, MMP15, MMP2, MMP28, MOCOS, MRAS, MRM1, MROH6, MST1, MT1F, MUSTN1, MXI1, MYCL, MYD88, MYO7A, NARF, NASP, NATD1, NAV1, NCEH1, NCK2, NCOA5, NDRG4, NECAB3, NELL2, NEO1, NES, NEUROD2, NICOL1, NIPSNAP1, NME3, NNMT, NONO, NOX5, NPR2, NR1H3, NREP, NRP1, NSG1, NUAK1, NUPR1, OCLN, OLFM2, OPN3, OSR1, P2RY2, P3H3, PACC1, PAK3, PAMR1, PANX1, PAPPA, PAQR5, PAQR6, PARD6G, PATZ1, PBX1, PBXIP1, PCDH1, PCDHA6, PCDHB16, PCDHB2, PCDHB8, PCDHB9, PCDHGB1, PCDHGB2, PCGF3, PCSK4, PDE7A, PDE9A, PDZD4, PFN2, PGBD1, PHETA1, PIERCE1, PIK3C2B, PITPNC1, PKIG, PLA2G4F, PLAAT2, PLCG1, PLCG2, PLEKHA4, PLEKHA8, PLEKHN1, PLEKHO1, PMEL, PNLIPRP3, PODXL2, POLB, PPARGC1A, PPFIBP2, PPM1L, PPP1R15A, PPP4R4, PRICKLE4, PRSS23, PRXL2A, PSG4, PTCH2, PTGES, PTK2B, PTK6, PTPN9, QRICH2, RAB11FIP4, RAB26, RAET1E, RALGDS, RASSF2, RBFOX2, RBPMS2, RCOR2, REEP5, RFTN1, RGL1, RHOBTB1, RHOF, RHOV, RNF122, RNF130, RNF144A, RNF150, RNF182, RNF32, ROM1, RPAIN, RRAS, S100A14, SALL2, SAMD4A, SBK1, SCARA3, SELENBP1, SEMA4C, SEMA4G, SEMA6C, SEPTIN3, SEPTIN5, SEPTIN6, SERPINA3, SETMAR, SFN, SH2D4A, SH3PXD2B, SKAP1, SLC10A3, SLC16A3, SLC22A4, SLC25A19, SLC25A29, SLC27A5, SLC29A4, SLC35E2B, SLC6A16, SLFN12, SMARCC1, SMARCC2, SMARCD3, SMOC2, SMOX, SMPDL3B, SNN, SNX22, SOAT2, SOCS1, SORBS1, SOX11, SPNS2, SPP1, SPRR1A, SSBP3, ST6GAL1, ST6GALNAC4, STAC2, STAP2, STAT4, STEAP3, STK36, STK38L, STMN1, SULT2B1, SWT1, SYBU, SYK, SYNGR2, TAP2, TCAF2, TCF3, TCF7L1, TEAD2, TFAP2C, TFDP2, TFEB, TGIF1, TGIF2, TGM2, TGM5, THSD7A, THYN1, TIMP2, TLL1, TMEM132A, TMEM141, TMEM160, TMEM176B, TMEM223, TMEM237, TMEM44, TMEM52, TMEM59L, TMEM86A, TMEM98, TMPRSS2, TMPRSS3, TMSB10, TMSB15A, TMSB15B, TMSB4X, TMTC4, TNFRSF12A, TNS1, TOX, TP53I11, TP53INP1, TP53INP2, TRIB2, TRIM5, TRPV3, TSC22D1, TSPAN6, TTC23, TTLL1, TUBA1A, TUBA4A, TUBB3, TUBB4A, TXNIP, UBE2E3, ULK1, UNC13D, UPK3B, UPP1, USF1, USP3, VCAN, VEGFC, VEGFD, VGLL4, VIPAS39, VPS37D, VSIR, WHRN, WIPF1, WNT10B, WNT6, YPEL1, YPEL5, YWHAQ, ZBED1, ZBED3, ZBED4, ZBTB17, ZBTB39, ZBTB40, ZC4H2, ZFHX2, ZFP36, ZFTA, ZFYVE1, ZNF214, ZNF250, ZNF251, ZNF254, ZNF296, ZNF3, ZNF32, ZNF358, ZNF365, ZNF428, ZNF519, ZNF532, ZNF608, ZNF627, ZNF669, ZNF713, ZNF74, ZNF792, ZNF821, ZNF837, ZSCAN16, ZSCAN2, ZSCAN9, ZSWIM3

Column: elife-58374-supp1.xlsm-2D-Symbol
Genes (632): ABCC2, ABCD4, ABCG1, ABHD6, ABRACL, ACAA2, ACTN2, ADAM12, ADAM19, ADAMTS13, ADAMTS4, ADAMTS7, ADAMTS9, ADCY5, ADGRG3, ADH5, AGFG2, AKR7A3, ALDH3B1, ALDH7A1, ALDOC, ALS2CL, AMIGO2, ANKRD2, ANKRD53, ANKRD65, ANO8, ANTXR1, ANTXR2, AP1S3, AP4M1, AP4S1, APCDD1, APLN, APOBEC3B, AQP5, AREG, ARHGAP31, ARHGEF19, ARHGEF25, ARHGEF37, ARMH4, ARNT2, ARRDC1, ARSD, ASAP3, ASF1A, ASPHD1, ASS1, ATAT1, ATOH8, ATXN7L2, ATXN7L3B, B3GNT3, B4GALNT4, B4GALT5, BAIAP2L2, BAIAP3, BBC3, BCL2L11, BCL7A, BDH2, BDKRB1, BFSP1, BHLHE40, BLVRB, BMERB1, BMF, BMP1, BOC, BPHL, BRD3, BSPRY, BTG2, BTN3A1, C1R, C1orf198, C20orf96, C21orf58, C2orf81, C6orf52, C8G, CACFD1, CACNB3, CADM4, CALCOCO1, CALML5, CAPN12, CAPN13, CAPN6, CAPN8, CASP6, CBLB, CBX2, CCDC40, CCDC80, CCNG2, CCNJ, CCR2, CD14, CD24, CDH2, CDKN1C, CDR2L, CEMIP, CENPV, CEP41, CERK, CHCHD10, CHRM1, CIART, CISD3, CLDN1, CLDND2, CMTM3, CNIH2, CNOT8, COL22A1, COL9A2, COMTD1, CPS1, CRABP2, CRACD, CREB3L4, CRISPLD2, CRLF1, CSF3R, CSKMT, CSRNP1, CSRNP2, CSRP2, CTNNA1, CTPS2, CTTNBP2NL, CTXN1, CXCL1, CXCL14, CYB561D2, CYP1A1, CYP4F3, CYSRT1, CYTH2, DBN1, DDAH2, DDX19B, DECR1, DHRS11, DHRS2, DIPK1A, DLC1, DLG3, DLX1, DNAJC18, DNAJC22, DNASE1L3, DOC2A, DOCK2, DPYSL2, DPYSL3, DRAXIN, DUSP3, DYRK1B, DZANK1, EDARADD, EFNA4, EFNB3, EFR3B, EML1, EML2, EMP1, ENPP2, ENPP3, EPGN, ERBB3, EREG, ESRP2, EVA1C, EVL, F2R, F3, FAIM2, FAM13C, FAM171A1, FAM171A2, FAM227A, FAM3D, FAM78A, FAM89B, FAXC, FBLIM1, FBXO10, FBXO15, FBXO32, FBXO43, FCGRT, FGF9, FGFBP1, FGFR1, FKBP7, FNBP1L, FRMD4A, FRMPD1, FUT3, FXYD6, FYN, FZD2, GAB2, GALK1, GBP2, GCLM, GDF15, GDPD3, GFOD2, GIPR, GJB3, GLIPR2, GLUL, GNG2, GNG4, GPC2, GPC4, GPR137B, GPR161, GPR55, GPRC5A, GPRIN1, GRB10, GSDMA, GSN, GSTA4, GTF2IRD1, H3-3A, HAGHL, HARS2, HBEGF, HCN4, HEPH, HES2, HES6, HES7, HEXD, HILPDA, HLA-DMB, HMCN1, HMGN1, HOXC9, HSD17B8, HSPB1, ID3, IFI35, IGFBP4, IGSF3, IGSF9, IL15RA, IL17B, IL18, IL1B, IL1RN, IL22RA2, IL7R, ING4, INHBB, INSIG1, IP6K2, IRX1, ITGA2B, ITGA9, ITGB1BP1, ITGBL1, IVL, KALRN, KANK4, KCNMB4, KCTD12, KDM1A, KDM4A, KDM5B, KIAA1755, KIF21B, KIF3C, KLHDC7A, KLHL24, KLHL7, KLK10, KRT4, KRT75, KRT80, KRT81, LAT2, LBH, LDB1, LDHD, LETM2, LFNG, LGALS3, LGALS9, LIAT1, LIF, LIPG, LIPH, LMBR1L, LMO2, LMO4, LNX1, LRP3, LRRC17, LRRC20, LRRC27, LRRC61, LTBP1, LYPD3, LYPD6, LYSMD2, MACO1, MACROH2A2, MAFB, MALL, MAP2K6, MAP3K12, MAPK4, MARCHF5, MARCKS, MARCKSL1, MAST1, MATCAP1, MATR3, MC5R, MCF2L, MDK, MEIS3, METRNL, MEX3A, MEX3B, MEX3D, MGAT5B, MICAL1, MICB, MIMS2, MMP11, MMP15, MMP2, MMP28, MOCOS, MRAS, MRM1, MROH6, MST1, MT1F, MUSTN1, MXI1, MYCL, MYD88, MYO7A, NARF, NASP, NATD1, NAV1, NCEH1, NCK2, NCOA5, NDRG4, NECAB3, NELL2, NEO1, NES, NEUROD2, NICOL1, NIPSNAP1, NME3, NNMT, NONO, NOX5, NPR2, NR1H3, NREP, NRP1, NSG1, NUAK1, NUPR1, OCLN, OLFM2, OPN3, OSR1, P2RY2, P3H3, PACC1, PAK3, PAMR1, PANX1, PAPPA, PAQR5, PAQR6, PARD6G, PATZ1, PBX1, PBXIP1, PCDH1, PCDHA6, PCDHB16, PCDHB2, PCDHB8, PCDHB9, PCDHGB1, PCDHGB2, PCGF3, PCSK4, PDE7A, PDE9A, PDZD4, PFN2, PGBD1, PHETA1, PIERCE1, PIK3C2B, PITPNC1, PKIG, PLA2G4F, PLAAT2, PLCG1, PLCG2, PLEKHA4, PLEKHA8, PLEKHN1, PLEKHO1, PMEL, PNLIPRP3, PODXL2, POLB, PPARGC1A, PPFIBP2, PPM1L, PPP1R15A, PPP4R4, PRICKLE4, PRSS23, PRXL2A, PSG4, PTCH2, PTGES, PTK2B, PTK6, PTPN9, QRICH2, RAB11FIP4, RAB26, RAET1E, RALGDS, RASSF2, RBFOX2, RBPMS2, RCOR2, REEP5, RFTN1, RGL1, RHOBTB1, RHOF, RHOV, RNF122, RNF130, RNF144A, RNF150, RNF182, RNF32, ROM1, RPAIN, RRAS, S100A14, SALL2, SAMD4A, SBK1, SCARA3, SELENBP1, SEMA4C, SEMA4G, SEMA6C, SEPTIN3, SEPTIN5, SEPTIN6, SERPINA3, SETMAR, SFN, SH2D4A, SH3PXD2B, SKAP1, SLC10A3, SLC16A3, SLC22A4, SLC25A19, SLC25A29, SLC27A5, SLC29A4, SLC35E2B, SLC6A16, SLFN12, SMARCC1, SMARCC2, SMARCD3, SMOC2, SMOX, SMPDL3B, SNN, SNX22, SOAT2, SOCS1, SORBS1, SOX11, SPNS2, SPP1, SPRR1A, SSBP3, ST6GAL1, ST6GALNAC4, STAC2, STAP2, STAT4, STEAP3, STK36, STK38L, STMN1, SULT2B1, SWT1, SYBU, SYK, SYNGR2, TAP2, TCAF2, TCF3, TCF7L1, TEAD2, TFAP2C, TFDP2, TFEB, TGIF1, TGIF2, TGM2, TGM5, THSD7A, THYN1, TIMP2, TLL1, TMEM132A, TMEM141, TMEM160, TMEM176B, TMEM223, TMEM237, TMEM44, TMEM52, TMEM59L, TMEM86A, TMEM98, TMPRSS2, TMPRSS3, TMSB10, TMSB15A, TMSB15B, TMSB4X, TMTC4, TNFRSF12A, TNS1, TOX, TP53I11, TP53INP1, TP53INP2, TRIB2, TRIM5, TRPV3, TSC22D1, TSPAN6, TTC23, TTLL1, TUBA1A, TUBA4A, TUBB3, TUBB4A, TXNIP, UBE2E3, ULK1, UNC13D, UPK3B, UPP1, USF1, USP3, VCAN, VEGFC, VEGFD, VGLL4, VIPAS39, VPS37D, VSIR, WHRN, WIPF1, WNT10B, WNT6, YPEL1, YPEL5, YWHAQ, ZBED1, ZBED3, ZBED4, ZBTB17, ZBTB39, ZBTB40, ZC4H2, ZFHX2, ZFP36, ZFTA, ZFYVE1, ZNF214, ZNF250, ZNF251, ZNF254, ZNF296, ZNF3, ZNF32, ZNF358, ZNF365, ZNF428, ZNF519, ZNF532, ZNF608, ZNF627, ZNF669, ZNF713, ZNF74, ZNF792, ZNF821, ZNF837, ZSCAN16, ZSCAN2, ZSCAN9, ZSWIM3

Column: elife-58374-supp5.xlsm-MEX3A_TCGA_Co-ocurrance-B
Caption: Co-occurrence and correlation of MEX3A RNA levels with cell cycle related genes in TCGA breast cancer dataset
Genes (36): BIRC5, CCNA1, CCNB1, CCND1, CCND2, CCNE1, CDC25A, CDK1, CDK2, CDK4, CDK6, CDKN1A, CDKN1B, CDKN2A, CDKN2B, E2F1, E2F2, E2F3, E2F4, E2F5, E2F6, E2F7, E2F8, JAK1, JAK2, MYC, RB1, RBL1, RBL2, RRM2, SRC, STAT1, STAT2, STAT3, STAT5A, STAT5B

Column: elife-58374.nxml--3D_2_days
Caption: be directly regulated by Sox11 and Sox4 (Miao et al., 2019) with iSOX11 spheroids (**Table 1**)  iSOX11 spheroids express reactivated embryonic wound signature.Genes upregulated in mouse epidermal cells at E13.5 and at wound edge that are directly regulated by Sox11 and Sox4 in both E16.5 epidermis and keratinocytes in Miao et al., 2019 are significantly upregulated in iSOX11 cells grown as spheroidsGNG2RCOR2MARCKSL1EVLSNNFBL1M1ETV4VCANTWIST2PXDNARHGEF2TMSB10C4orf48
Genes (12): ARHGEF2, ETV4, EVL, GNG2, MARCKSL1, NICOL1, PXDN, RCOR2, SNN, TMSB10, TWIST2, VCAN

Column: elife-58374-supp7.xlsx-Table_S7-Table_S7_TaqMan_gene_expression_assays_and_protocol_used_in_qRT-PCR
Caption: previously (Oliemuller et al., 2017), with the probes and methods listed in supplementary material (**Supplementary file 7**)  qPCR probes
Genes (10): GAPDH, GPC2, LBH, MAPK4, MEX3A, OLFM2, SERPINA3, SOX11, ST6GALNAC5, TUBB3

Column: elife-58374-supp3.xlsx-Top_180_FC_0_585-Unnamed_0
Caption: ECM disassembly, collagen biosynthesis, glycosaminoglycan metabolism, and platelet degranulation (Figure 3—figure supplement 1 and **Supplementary file 3**)  Genes differentially expressed the 3 RNA-seq datasets when SOX11 is induced in cells grown in 2D, 3D for 2 days or 3D for 5 days
Genes (179): ABCG1, ACTN2, ADAM12, ADAMTS4, ADAMTS7, AGFG2, ALDH3B1, ALS2CL, ANO8, ARHGEF19, ARHGEF25, ARMH4, ARNT2, ATAT1, B4GALNT4, BAIAP2L2, BDH2, BMERB1, BMF, C2orf81, CACNB3, CADM4, CALML5, CAPN12, CBX2, CCDC40, CCNJ, CD14, CDH2, CDKN1C, CDR2L, CENPV, CHRM1, CMTM3, COMTD1, CRACD, CRISPLD2, CTXN1, CYTH2, DBN1, DDAH2, DNAJC22, DRAXIN, EFNB3, EFR3B, EML2, EVL, F2R, FAM171A1, FAM171A2, FAM227A, FBXO15, FGF9, FGFBP1, FKBP7, FUT3, FYN, FZD2, GNG4, GPC2, GPRC5A, GRB10, HCN4, HES7, HOXC9, HSD17B8, IFI35, IGSF9, INSIG1, IVL, KALRN, KCNMB4, KIAA1755, KIF3C, KLHDC7A, KLHL7, LBH, LGALS9, LIPG, LRRC17, LRRC27, MACROH2A2, MAFB, MAP3K12, MAPK4, MARCKSL1, MAST1, MATCAP1, MCF2L, MDK, MEIS3, MEX3A, MEX3B, MEX3D, MGAT5B, MICAL1, MMP11, MMP15, MMP2, MST1, NCEH1, NDRG4, NELL2, NREP, NSG1, OLFM2, PACC1, PAPPA, PARD6G, PCDHB2, PCDHGB1, PCDHGB2, PDE7A, PDZD4, PIERCE1, PLA2G4F, PLCG1, PLCG2, PLEKHA4, PLEKHO1, PPP1R15A, PRSS23, PTGES, QRICH2, RAB26, RAET1E, RASSF2, RCOR2, RGL1, RHOBTB1, RHOF, RNF122, RNF144A, RRAS, S100A14, SALL2, SBK1, SEMA6C, SEPTIN3, SEPTIN5, SH2D4A, SLC29A4, SLC6A16, SMARCD3, SMOX, SOX11, SPRR1A, STK38L, SWT1, TAP2, TCF3, TEAD2, TGIF2, TGM2, TGM5, THSD7A, TMEM59L, TMEM86A, TMEM98, TMSB15A, TOX, TP53I11, TUBA1A, TUBB3, TUBB4A, VSIR, WNT6, YPEL1, ZBED3, ZC4H2, ZFHX2, ZFTA, ZNF250, ZNF358, ZNF627, ZNF74, ZNF821, ZSCAN2, ZSCAN9

Column: elife-58374-supp4.xlsx-2D-Symbol; elife-58374-supp4.xlsx-3D_2days-Symbol; elife-58374-supp4.xlsx-Sheet3-Symbol
Caption: supplement 1; MEX3A levels show strong correlation with the levels of E2F3 and CCNE1 (**Supplementary file 4**)  Expression values of the genes from stem cell quiescence signature in the three datasets obtained in DCIS when SOX11 is induced in cells grown in 2D, 3D for 2 days or 3D for 5 days
Genes (68): ANLN, BBS2, BCAS3, BIRC5, CAPZA1, CCNA2, CCNB1, CCND3, CCNE2, CHKB, CLSTN1, CRIM1, CTDSP1, CTSF, CYCS, DDT, DDX39A, DDX3Y, DICER1, DNAJB9, EPHX1, EZH1, FHL1, FOXO3, FYN, GABARAPL1, GABBR1, GRB10, GRINA, GSTK1, H2AZ1, HADHB, HAT1, IDH3A, IGF2R, IL18, ITM2A, IVD, KPNA2, MAP1LC3A, MCM4, MTCH2, NDRG2, NOP53, PCNA, PDK1, PFDN5, PGK1, PHF1, PIK3R1, PINK1, PRDM5, PTOV1, RNF167, RPS14, RRM2, SELENBP1, SELENOP, SGO1, SLC25A5, SMARCA2, TEF, THRA, TOP2A, ULK2, ZBTB20, ZFP30, ZYX
